Source: Rummagene, which extracts columns of genes from supplementary tables. Genes are given as human symbols even where the study used another organism, and not in the table's order.

Genes (33): NFKB1, RBPJ, RELA, TBP, VDR, FOXO1, CREB1, ATF4, JUND, GBX2, JUN, DDIT3, AHR, ZMYND11, SP1, ZFP36, PPARA, EGR2, EGR1, CEBPA, ESR1, CEBPB, ZNF300, STAT1, MYC, OTX2, STAT3, KLF4, REL, TF, SMAD1, EP300, XBP1
Column: 404_2025_8282_MOESM6_ESM.xlsx-Supplementary_Table_6-Unnamed_1

Paper: PMC12783195
